Gene lists read by software from the paper's tables and supplementary files (Rummagene). Names were converted to human gene symbols, whatever the organism studied; row order is not kept.

Genes (16): A2M, SCNN1A, TINAG, ORM1, ATP1A1, GAPDH, SLC13A1, ACTB, KL, ETNPPL, YWHAZ, UMOD, PLA2G2A, ADH4, APOE, MGST1
Column: 13104_2018_4014_MOESM1_ESM.xlsx-Sheet1-Additional_file_1_Selected_genes_for_NanoString_nCounter_XT_Gene_Expression_assay_validation_of_RNA-Seq_gene_expression_profiles
Caption: al. [4]. Raw sequencing reads were submitted to NCBI Short Read Archive under accessions SRX2499**1**  Additional file 1. Selected genes for NanoString nCounter XT Gene Expression assay validation of RNA-Seq gene expression profiles. Table lists selected genes utilised for the validation of RNA-Seq gene expression profiles via NanoString nCounter XT Gene Expression assay and their respective probes nucleotide sequences

Paper: PMC6303865
